Paper: PMC12048643 (part 3 of 15)
Gene lists read by software from the paper's tables and supplementary files (Rummagene). Names were converted to human gene symbols, whatever the organism studied; row order is not kept.

Column: 44318_2025_409_MOESM3_ESM.xlsx-regulonTargets-CREB3L1
Genes (1327): ABCA5 ABHD5 ABI3BP ABL1 ABR ACADVL ACBD5 ACKR3 ACKR4 ACSM5 ACSS2 ADA ADAM10 ADAM12 ADAM33 ADAM9 ADAMTS12 ADAMTS13 ADAMTS15 ADAMTS18 ADAMTS20 ADAMTS9 ADAMTSL3 ADCY5 ADCY9 ADCYAP1R1 ADD3 ADGRA2 ADGRL2 ADORA2B ADRA1B AEBP1 AFAP1L2 AGA AGPAT2 AGPAT4 AGTR1 AHDC1 AHNAK AJUBA AKAP11 AKAP12 AKAP6 ALCAM ALDH18A1 ALDH2 ALPK2 ALPL AMOT AMOTL1 AMOTL2 AMPD2 ANG ANGPTL2 ANK3 ANKFY1 ANKRD52 ANO1 ANO4 ANO6 ANO9 ANXA1 ANXA11 ANXA2 ANXA3 ANXA4 ANXA5 AP1S3 AP5Z1 APC2 APH1A APLP2 APOBEC4 APOE APP AQP1 AQP3 ARCN1 ARF4 ARFGEF2 ARFGEF3 ARG2 ARHGAP10 ARHGAP23 ARHGAP24 ARHGAP29 ARHGAP32 ARHGAP44 ARHGAP5 ARHGAP6 ARHGDIB ARHGEF10 ARHGEF17 ARHGEF18 ARHGEF3 ARHGEF35 ARHGEF5 ARID5B ARL1 ARL15 ARL6IP5 ARMC9 ARMCX1 ARMCX2 ARRB1 ARRDC3 ARSI ART4 ASIC1 ASPG ASPHD1 ATF3 ATG2A ATL3 ATP11B ATP13A1 ATP1A1 ATP1A2 ATP1B1 ATP2A3 ATP2B4 ATP6V0C ATP7B ATRAID AXL B2M B3GALNT1 B3GAT1 B4GALT1 B4GALT6 B9D1 BACE1 BAIAP2L1 BASP1 BCAR1 BCAS4 BCL2L1 BCL9L BCO2 BDKRB1 BDKRB2 BET1 BICDL1 BIN1 BLVRB BMP1 BNC1 BNC2 BOC BORCS7 BPNT2 BRINP1 BTBD19 BTBD9 C10orf71 C11orf52 C14orf132 C1QTNF6 C1R C1orf198 C1orf226 C4orf33 C5orf15 C6orf89 CA12 CABP7 CACNA1E CACNA2D2 CACNG4 CACNG8 CALCOCO1 CALD1 CALHM2 CALU CAPG CAPN1 CAPN2 CAPN5 CAPNS1 CARNS1 CASK CAST CBX4 CBX6 CC2D1B CCBE1 CCDC149 CCDC159 CCDC184 CCDC186 CCDC85C CCND2 CCND3 CD151 CD164 CD248 CD300A CD44 CD47 CD55 CD63 CD82 CD9 CD99L2 CDC42EP1 CDC42EP2 CDC42EP3 CDC42EP4 CDC42EP5 CDC50A CDH1 CDH10 CDH12 CDH22 CDH23 CDH3 CDK14 CDK18 CDK6 CDKN1C CDON CDRT4 CEBPB CELSR2 CEMIP CEP85L CERCAM CERS5 CERS6 CGN CGNL1 CHD3 CHD9 CHN1 CHPF CHRM1 CHRNA9 CHST15 CHST2 CHST9 CITED1 CITED2 CLCF1 CLCN5 CLCN7 CLDN15 CLEC11A CLIC3 CLIC6 CLINT1 CLIP3 CLIP4 CLMP CLN3 CLN5 CLUL1 CMBL CNN3 CNOT6L CNTN4 CNTN5 COBLL1 COG3 COL13A1 COL1A1 COL1A2 COL3A1 COL4A1 COL4A2 COL5A1 COL5A2 COL6A1 COL6A3 COL8A2 COLEC12 COPA COPB1 COPB2 COPZ2 CORO1B COX6B2 CPEB3 CPED1 CPQ CPZ CRB2 CREB3 CREB3L1 CREB3L2 CREBRF CRIM1 CRISPLD1 CRISPLD2 CRK CSF1 CSF3R CSNK1D CSPG4 CSRP1 CST3 CTDSP2 CTDSPL CTHRC1 CTNND2 CTSA CTSB CTSD CTSO CTSZ CUX1 CXADR CYB561D1 CYB5D2 CYBA CYBRD1 CYP2W1 CYP3A4 DAB2 DAG1 DAGLA DAP DAZAP2 DBNL DCN DCTD DENND3 DEPTOR DGKH DHDDS DHRS3 DHX58 DICER1 DISP3 DLG1 DLG2 DLX4 DMD DNAI3 DNAJC22 DNAJC3 DOCK9 DPEP1 DPP4 DPY19L3 DRAM1 DRC11 DSCAML1 DSE DSP DSTYK DTX1 DTX3L DTX4 DUSP1 DYRK1B DZIP1 EAPP ECE1 EDEM1 EDEM2 EDIL3 EDN3 EDNRB EEIG1 EFEMP2 EFHC1 EFHD1 EFHD2 EFNB1 EFNB2 EFNB3 EGFL6 EGFLAM EGFR EGR1 EHD2 EIF2AK2 ELF1 ELF4 ELL ELMO1 ELOVL1 EMC2 EML1 EMP2 EMP3 ENDOD1 ENOX1 ENPP2 ENTPD7 EPAS1 EPB41L5 EPHA6 EPHA7 EPS8L1 EPSTI1 ERAP1 ERBB4 ERBIN ERGIC3 ERLEC1 ERMP1 ERP44 ERRFI1 ESYT2 EVI5 EVI5L EXT1 EZR F3 FAAH FAM107B FAM110B FAM114A1 FAM13C FAM163A FAM171A1 FAM234A FAM3C FAP FASTK FAT1 FAT4 FBLN1 FBN1 FBXL3 FBXO2 FBXO44 FCGRT FCRL6 FGD6 FGF3 FGFR2 FIBIN FIGNL2 FJX1 FKBP14 FLNB FLNC FMO1 FMOD FOS FOSB FOSL2 FOXC2 FOXE1 FOXO4 FRAS1 FREM2 FRS2 FRY FSHR FSTL1 FSTL3 FUCA2 FUT8 FXYD6 FZD2 FZD6 GABRG3 GALE GALNT5 GALNT6 GALNT7 GAREM2 GARIN5B GAS1 GAS7 GBF1 GCA GCK GCNT1 GCNT2 GCNT4 GDF7 GFPT1 GFRA2 GGT5 GHR GIPC1 GJB2 GLI3 GLS GLT8D2 GLUL GMFB GMPPA GNAI1 GNG12 GNG2 GNPTG GOLGA2 GOLGA3 GOLGA5 GOLGA8B GOLGB1 GOLT1B GPER1 GPNMB GPR161 GPR20 GPR39 GPRC5C GPSM1 GPSM3 GREB1L GRIN2C GRIN3B GRIP1 GRM8 GRN GSDMD GSN GULP1 GXYLT2 HACL2 HAND1 HBP1 HCFC1R1 HDAC4 HDLBP HELZ HERC4 HERC6 HEXA HEXB HIPK3 HOXB7 HOXB8 HOXC6 HOXC8 HPSE2 HS3ST4 HS6ST3 HSPB6 HTR2B HUNK HYCC1 ICA1 IFIT1 IFIT3 IFITM10 IFITM3 IFT122 IFT25 IGDCC3 IGDCC4 IGSF21 IGSF3 IL11 IL17RA IL20RA IL2RB IL6R INAFM1 ING1 INMT INPP5F INSM1 IQGAP1 IRS1 ISLR ITGA6 ITGA8 ITM2A ITM2B ITM2C ITPKC ITPR2 IVNS1ABP JARID2 JDP2 JOSD1 JUN JUNB KANK4 KANSL1L KAT2B KCNA1 KCNB1 KCND2 KCNE3 KCNE4 KCNIP1 KCNK12 KCNK3 KCNMB3 KCNN2 KCNQ5 KCNS1 KCTD20 KDELR1 KDELR2 KDELR3 KDR KHNYN KIAA0319L KIAA1217 KIF21A KLF13 KLF6 KLHL15 KLHL29 KLHL36 KLHL4 KLK6 KLK8 KRABD4 KRT10 KRT19 KRT8 KRTCAP2 KSR1 L3MBTL3 LACC1 LAMA5 LAMB1 LAMB2 LAMC1 LAMC2 LAMP1 LAMP2 LAMTOR3 LASP1 LATS2 LDOC1 LGALS1 LGALS3 LIFR LINGO1 LLGL2 LMAN1 LMCD1 LMF1 LMF2 LMNA LMO3 LOX LOXL1 LOXL2 LOXL4 LPCAT3 LPIN3 LRP1 LRP10 LRP2 LRP4 LRRC1 LRRC17 LRRC32 LRRC41 LRRC4C LRRN2 LSP1 LSS LTBR LUM LXN LY6E LYPD6 LYRM9 LYSMD3 LZTR1 MAB21L2 MAF MAFA MAFB MAFK MAGED1 MAGEL2 MAML2 MAN1A1 MAP1B MAP2K5 MAP3K13 MAP3K14 MAP3K8 MAP6 MAPK12 MAPK14 MARCHF3 MARVELD1 MAST4 MATCAP2 MATN2 MBD6 MBNL2 MBNL3 MCFD2 MCTP2 MCU MED25 MEGF9 MEST MET METRNL MFGE8 MFSD6 MGAT1 MGAT3 MGAT4B MGAT4C MGP MICAL1 MICU3 MID1 MITF MLN MMAA MME MMP1 MMP14 MMP16 MMP19 MMP2 MMP28 MN1 MOGS MON2 MOSPD1 MOV10 MRC2 MRGPRF MRO MS4A15 MSLN MSRB3 MTDH MTHFR MTMR11 MTMR3 MVP MXD4 MXRA8 MYADM MYDGF MYH10 MYH9 MYLIP MYO10 MYO18A MYO1C MYO9B MYRF N4BP1 N4BP2 NABP1 NACC2 NAGK NAXE NCKAP5 NCKAP5L NCOA1 NCSTN NDRG1 NECAP2 NECTIN2 NEK8 NFAT5 NGEF NHERF1 NHSL1 NHSL2 NHSL3 NID2 NINJ1 NIPAL1 NIPAL3 NKAIN4 NLGN1 NMI NMUR1 NOD1 NOL4 NOL4L NOS1AP NOTCH2 NOX4 NPHP3 NPNT NR3C1 NR4A3 NSG1 NT5DC2 NTM NTRK3 NUCB1 NUCB2 NUDT18 NUDT7 NYNRIN OCA2 ODAM OGFRL1 OGN OLFML1 OPLAH OPTN OR51E1 OSBPL2 OSBPL5 OST4 OSTF1 OTUD1 P2RX6 P3H1 P3H3 P4HA1 P4HA2 P4HB PACS1 PACSIN1 PACSIN2 PAG1 PALLD PALM PALS1 PAMR1 PAQR8 PARD6B PARD6G PARM1 PARP10 PARP12 PARP14 PARP4 PARP9 PAX1 PBXIP1 PCDH17 PCDH7 PCMTD2 PCP4 PCSK5 PCYOX1 PDCD4 PDE1C PDE6B PDE8B PDE9A PDGFRB PDGFRL PDIA5 PDK2 PDLIM2 PDLIM4 PDPN PEAK1 PEAR1 PERP PGAP3 PGAP6 PGM3 PGRMC2 PHACTR1 PHACTR2 PHLDB1 PHLDB2 PHLPP1 PHYHD1 PHYKPL PIEZO1 PIEZO2 PIK3CA PIK3IP1 PIK3R1 PITX1 PITX2 PJA1 PKDCC PKIA PLA2R1 PLAC9 PLAT PLCB2 PLCD3 PLD3 PLEC PLEK2 PLEKHG3 PLEKHG5 PLEKHH2 PLOD3 PLPP1 PLPP3 PLS3 PLTP PLXDC2 PLXNB2 PMM1 PNPLA6 PODXL POFUT2 POLD4 POMGNT2 PPARA PPARG PPFIBP1 PPFIBP2 PPIB PPM1L PPP1R1B PPP2R2B PPP2R3A PPP3CA PPP3CC PRDM11 PRDM6 PRDX4 PRMT2 PRNP PROC PROM1 PRPH PRR5 PRRC1 PRSS35 PRX PSAP PSD PSKH1 PSORS1C1 PTCH1 PTCH2 PTER PTGDS PTGR3 PTH1R PTHLH PTK2B PTN PTPRM PTPRN2 PTX3 PXDC1 PXDN PYGO1 QPRT QSOX1 RAB11FIP1 RAB11FIP4 RAB11FIP5 RAB14 RAB1A RAB2A RAB33B RAB37 RAB3D RAB5A RAB7B RABAC1 RAI14 RALB RAMP1 RAPGEFL1 RASD2 RASL10B RASSF4 RBM43 RBM47 RCN1 REEP5 RERG REV3L RFX8 RGL1 RGS1 RGS16 RGS3 RHBDF1 RHOD RHOU RICTOR RIN2 RING1 RIPK1 RNASE4 RNASEL RNF170 RNH1 ROCK2 RPN1 RPP25 RRAGC RRBP1 RSPO2 RSPO3 RSPRY1 RSRP1 RTN4 S100A10 S100A11 S100A13 S100A4 SACK1B SAMD15 SAMD4A SARM1 SBSPON SCAMP2 SCARA3 SCFD1 SCN8A SCUBE3 SDC4 SDCBP SDCCAG8 SDF4 SDK1 SEC23A SEC24D SEC61A1 SEC62 SEC63 SECISBP2L SELENBP1 SELPLG SEMA3B SEMA4B SEMA4C SEMA7A SERPINB6 SERPINB8 SERPINE3 SERPINF1 SERPINH1 SERTAD1 SESN3 SESTD1 SETBP1 SETD7 SEZ6L2 SFMBT2 SFT2D2 SGK3 SGMS1 SGMS2 SH3GL2 SH3GL3 SH3RF2 SHANK2 SHISA4 SHROOM2 SHTN1 SIL1 SIPA1L1 SKAP1 SKI SKP2 SLA SLC10A7 SLC12A2 SLC12A4 SLC12A7 SLC12A9 SLC15A1 SLC16A3 SLC16A5 SLC16A7 SLC1A1 SLC26A5 SLC2A1 SLC30A5 SLC30A7 SLC34A2 SLC35D2 SLC35F2 SLC35F5 SLC38A10 SLC38A5 SLC39A11 SLC39A7 SLC40A1 SLC43A2 SLC45A2 SLC46A3 SLC48A1 SLC4A2 SLC4A8 SLC5A3 SLC61A1 SLC6A19 SLC7A2 SLC7A7 SLC7A8 SLC8A3 SLC9A1 SLC9A6 SLC9D1 SLIT2 SLIT3 SLITRK3 SLN SMARCA1 SMARCA2 SMIM10L2B SMIM14 SMOC2 SMTN SNAI2 SNAP29 SND1 SNED1 SNX33 SOCS2 SOCS3 SOCS6 SOD3 SORBS3 SORCS2 SOX5 SOX6 SOX9 SPAG9 SPARC SPATS2L SPECC1 SPHK1 SPINT1 SPINT2 SPN SPON1 SPON2 SPRYD3 SPRYD7 SPSB1 SPSB4 SPTAN1 SPTLC3 SPX SQSTM1 SRPX SSBP3 SSPN SSR1 ST3GAL1 STARD4 STAT2 STAT6 STK10 STMN2 STOM STON1 STON2 STRBP STT3A STX3 STX4 STX5 STXBP2 STXBP6 SUCO SULT1A1 SULT1A2 SURF4 SUSD2 SYDE2 SYNC SYNGR1 SYNPO SYS1 SYT17 SYTL1 TAC3 TANC1 TANK TAPBP TATDN2 TAX1BP3 TBC1D10A TBC1D2 TBC1D23 TBC1D8B TBC1D9 TBL2 TCEAL9 TCERG1L TCIRG1 TCTA TEAD3 TENM2 TENM4 TET3 TFE3 TFPI TFRC TGFBI TGFBR3 THAP8 THBD THNSL2 TICAM2 TIMP1 TIMP2 TLCD2 TLE1 TLN1 TM2D2 TM9SF1 TM9SF2 TMBIM1 TMED7 TMEM119 TMEM132B TMEM132C TMEM14A TMEM151A TMEM165 TMEM167B TMEM178B TMEM185A TMEM185B TMEM200A TMEM200B TMEM214 TMEM222 TMEM255A TMEM263 TMEM35A TMEM43 TMEM45A TMEM47 TMEM63B TMEM87B TMEM88 TMEM98 TMUB1 TMUB2 TNC TNFAIP3 TNFRSF1A TNFRSF1B TNFRSF21 TNNT1 TNNT3 TNS3 TOLLIP TOM1 TP53INP1 TP73 TPBG TPK1 TRAF3IP2 TRAM1 TRAM2 TRIM44 TRIM56 TRIOBP TRIP6 TRPC4AP TRPM7 TRPV2 TRPV6 TSC22D2 TSC22D4 TSHZ1 TSHZ3 TSLP TSPAN10 TSPAN4 TSPAN5 TSPAN9 TSPEAR TST TTC12 TTC17 TTC3 TTLL10 TUBA1A TUFT1 TYMP TYRO3 UBE2E2 UBE2E3 UBE2H UBE4A UBL3 UBXN10 UBXN6 UCP2 UFL1 ULK2 UNC93B1 UPK3B USP12 UTRN VAMP2 VASN VGLL3 VGLL4 VIPR2 VIT VPS11 VRK2 VSTM4 VTN VWA5A WASL WBP1L WDR81 WFS1 WIPF1 WIPF2 WLS WNT5B WTIP WWC3 WWOX YPEL3 YPEL5 ZBED11 ZBTB34 ZBTB4 ZBTB47 ZC2HC1A ZFHX4 ZFP36 ZFP36L1 ZFYVE1 ZNF106 ZNF185 ZNF423 ZNF536 ZNF641 ZNF804A ZNF83 ZNFX1

Column: 44318_2025_409_MOESM3_ESM.xlsx-regulonTargets-CREB5
Genes (163): ABCA8 ABCA9 ABI3 ACSM3 ADCYAP1 ADGRG1 AMHR2 APLN AQP2 ARAP2 ARPP21 ARSI ATXN7L1 AXL BCL2 BCL6B BRINP3 C1QL2 C3orf70 C6orf141 CACNA1H CACNG3 CCDC125 CCDC184 CCDC3 CCDC80 CCL21 CDH6 CDKN2D CELF3 CNTNAP5 COXFA4L3 CPNE2 CREB5 CRHR2 CSDC2 CXCL11 CXCL14 CXCL16 CXCL2 DAAM2 DCBLD1 DCX DENND1B DENND4A DES DMRT2 DSEL DUSP8 EGFL7 ELF4 EMILIN1 EPB42 ERG EVA1C FBXO25 FILIP1L FLNB FLRT2 FLT1 FOXO6 GAP43 GIPC3 GLIPR1 GPR158 GPRIN3 HECA HOXA11 IFIT2 IGFBP5 IGSF9B IRX6 ISG15 JUN KCNJ3 KCNMA1 KIAA1671 KIF13B KLHDC8A LHX2 LMO4 LRRC8C LRRTM1 LTB MAML2 MAP1LC3A MCAM MELTF MICAL2 MMRN2 MOXD1 MUC15 NFIA NFIB NGFR NR2F2 NUDT10 NWD2 OPTC OTOL1 PCDH18 PDGFA PDK4 PDLIM3 PHF19 PLA2G12A PLPP3 PLXNC1 POU3F1 PPP1R16B PRKCB PRR29 RAB33A RAB6B RAMP2 RASAL1 RASGEF1B RASIP1 ROBO2 RSPO1 S1PR1 SAMSN1 SCGN SCTR SDSL SEC14L6 SELE SGIP1 SH2D3C SLC5A4 SLC6A12 SOX7 SPRR1B ST6GALNAC1 STARD8 STAT3 STAT5A STX1B SYNJ2 SYT11 TAGLN TBX18 TCEAL7 TCF21 TFF1 TFPI2 THSD7A TLCD2 TLR4 TM4SF1 TMCC3 TNFAIP1 TNN TNXB TSC22D3 VASH1 VAV3 WIPF3 WT1 ZNF112 ZNF181 ZNF385B ZNF467

Column: 44318_2025_409_MOESM3_ESM.xlsx-regulonTargets-CRX
Genes (10): ATXN1 CDADC1 ECSIT KLHL26 PEX5 POU6F2 PPP2R2C STEAP2 TPRA1 ZNF584

Column: 44318_2025_409_MOESM3_ESM.xlsx-regulonTargets-CTCF
Genes (619): A4GNT AAR2 AARS1 ABCC1 ABTB3 ACYP1 ADIPOR2 ADPRS AFG2A AFTPH AKIRIN2 ALKBH1 AMER1 AMMECR1L ANKIB1 ANLN AP1G1 AREL1 ARHGAP11A ARHGAP11B ARHGAP17 ARHGAP19 ARHGAP33 ARHGEF1 ARHGEF39 ARK2N ARL6IP1 ARMC6 ARMC8 ARPP21 ASB6 ASPM ASXL2 ATG4B ATG4C ATMIN ATP6V1B2 ATRIP ATXN1L AURKA AURKB B3GLCT BACC1 BCL10 BIN3 BLOC1S1 BNIP2 BORA BORCS8 BRCA1 BRCA2 BRD1 BRD9 BTAF1 BUB1B BUB3 C12orf43 C18orf54 C2CD5 C2orf42 C5orf34 CANT1 CASC3 CASP2 CBX2 CCDC117 CCDC12 CCDC137 CCDC167 CCDC175 CCDC71 CCDC9 CCNA2 CCNB1 CCNB2 CCNF CDC14A CDC25C CDC27 CDC37L1 CDC40 CDC5L CDC7 CDCA2 CDCA3 CDCA5 CDCA8 CDK1 CDKN3 CEBPE CENPA CENPF CENPK CENPL CENPO CENPU CEP112 CEP120 CEP135 CEP295 CEP350 CEP41 CEP78 CEP85 CEP95 CFAP77 CHAC2 CHTF18 CHTF8 CHTOP CINP CIT CIZ1 CKAP2 CKAP2L CKAP5 CKS1B CKS2 CLDN12 CLOCK CLVS2 CMC4 CNOT2 CNOT6 CNOT8 COL6A5 CPEB1 CPSF7 CREBBP CRLF3 CSNK1E CTCF CWC22 CWC25 DBF4B DCBLD1 DCLRE1C DCUN1D3 DDX52 DENND4B DENR DEPDC1B DGCR2 DGKK DHDDS DHX34 DHX8 DLGAP1 DLGAP5 DMAP1 DMTF1 DNA2 DNAJB1 DOLPP1 DPF2 DPP8 DPPA5 DROSHA EBAG9 ECT2 EEF1AKMT1 EFCAB14 EIF2AK3 EIF4G3 ERCC6L ERI2 ESCO2 ESPL1 ETAA1 EXOSC10 EYA3 FAAP24 FAM133B FAM91A1 FANCD2 FANCG FANCI FANCM FBXL12 FBXL15 FBXO28 FBXO48 FBXW7 FGFR1OP2 FIRRM FIZ1 FN3KRP FOXM1 FSAF1 FYRD1 FZR1 G2E3 GABPB1 GABRG1 GAN GATB GCC1 GEN1 GGA1 GGCT GID8 GIGYF1 GMEB1 GMEB2 GNA13 GNB1L GOLPH3L GPATCH11 GPBP1L1 GPC6 GPHN GPHRB GPR156 GPSM2 GRWD1 GSS GTF2A1 GTF3C5 GTSE1 H1-10 H2AX H2BC9 H3C8 H4C3 HAUS3 HAUS6 HELQ HIP1 HIPK1 HIRIP3 HIVEP3 HJURP HMG20B HMGB2 HMGXB3 HMMR HOXB13 HP1BP3 HYCC2 HYLS1 IKBKG INCENP ING2 ING3 INIP INO80 INPP5B IPO9 IRF2BP1 ITGA2B JOSD2 KANSL3 KBTBD2 KBTBD4 KCNN3 KCTD9 KIAA0586 KIF11 KIF14 KIF15 KIF17 KIF18B KIF20A KIF22 KIF23 KIF24 KIF2C KIF5B KIFBP KIFC1 KIT KLHL11 KLHL25 KNSTRN KPNA2 LARP7 LBR LGR6 LIG1 LIN54 LIN9 LINS1 LLPH LNX2 LRGUK LRP8 LRRC45 LRRC75A LRRFIP2 LSM11 LSM14B LTV1 LUC7L MAP1S MAP3K15 MAP3K7 MAP7D2 MAP7D3 MAPK8IP1 MARCHF1 MBD6 MCRS1 MDGA2 ME3 MED1 MED11 MED16 MED29 MED7 MELK MEN1 MEPCE METTL18 METTL3 METTL4 MEX3C MFSD12 MFSD2A MGME1 MIB1 MICAL3 MIEF1 MKI67 MON1A MON1B MPHOSPH6 MTCL2 MTRFR MYO9B MYT1 NBPF20 NCAPD2 NCAPG NCAPH NCEH1 NCOA5 NDC80 NDE1 NEIL2 NEIL3 NEK2 NGDN NGF NPTX2 NQO2 NR1H2 NRDE2 NRF1 NSD1 NTRK1 NUCKS1 NUDCD2 NUDT2 NUF2 NUFIP2 NUP35 NUSAP1 OARD1 OPA3 OR5AU1 OSBPL6 OSBPL8 OSMR PANX1 PAPOLG PAQR5 PARS2 PATL1 PAX6 PBK PCF11 PCNT PCYT1B PDP1 PDS5B PFDN1 PGAM1 PHACTR4 PHF21B PHF23 PHIP PHLPP2 PIF1 PIGBOS1 PITHD1 PLD2 PLEKHA8 PLK1 PNOC PNP POLG2 POP5 POU2F1 POU2F3 PPIL2 PPIL3 PPM1B PPP2R1B PPP4R4 PPP6R3 PROSER3 PRPF6 PRR11 PRR12 PRRC2A PSEN2 PSMA5 PTDSS2 PTPN2 PTPN23 QRICH1 QSER1 QTRT2 RAB10 RAB40C RAD51 RALGPS1 RANBP3 RASA2 RASSF7 RBBP6 RBM15 RBM19 RBM22 RBM23 RBM27 RCCD1 RDH11 RINL RNASEH2A RNASEH2C RNF111 RNF19B RNF26 RNF40 ROCK1 RRH RSL1D1 RTKN2 RUFY1 RXRA SACK1D SALL1 SALL4 SAP130 SAP30 SAP30BP SAP30L SASS6 SAYSD1 SBNO2 SCAF8 SCLT1 SENP1 SETD1A SF3A2 SFXN5 SGO1 SGO2 SGPL1 SH3BP5L SHCBP1 SIAH1 SIN3A SLC10A4 SLC25A28 SLC31A2 SLC52A2 SLC71A1 SLX4 SMAD4 SMC4 SNIP1 SNRNP70 SOCS7 SON SP2 SP3 SP4 SPA17 SPAG5 SPC25 SPDL1 SPICE1 SPRED1 SPRTN SPRYD3 SRCAP SRSF3 SRXN1 STIL STRIP1 SUN2 SUV39H2 SV2B TAB1 TACC3 TADA1 TAF1 TAF1B TAF2 TANK TBC1D23 TDRD3 TERF2 TFCP2 TFIP11 TINF2 TIPE1 TMCC1 TMED1 TMEM132E TMEM138 TMEM170A TMEM216 TMEM39A TMEM39B TMEM68 TMOD3 TOB2 TOP2A TP53BP2 TPX2 TRAIP TRIM2 TRIM41 TRIM59 TRMT10B TRMT5 TROAP TRRAP TSNARE1 TSTD2 TTC1 TTC9C TTI1 TTI2 TTK TTPAL TUBB TUBGCP6 TYW1 UBAP1 UBE2C UBE2J2 UBE2Q1 UBLCP1 UBXN11 UGCG UNK UQCC6 USF3 USP15 USP16 USP42 USP51 VCPIP1 VIPR1 VOPP1 VPS72 WAC WAPL WBP2 WDFY1 WDPCP WDR35 WDR62 WDR89 WEE1 XPO7 YEATS4 ZBTB14 ZBTB16 ZBTB45 ZBTB48 ZC3H13 ZC3H3 ZC3H4 ZCCHC8 ZDHHC5 ZFP1 ZFP2 ZFR ZNF12 ZNF132 ZNF165 ZNF175 ZNF184 ZNF202 ZNF205 ZNF213 ZNF230 ZNF263 ZNF280C ZNF284 ZNF3 ZNF318 ZNF331 ZNF41 ZNF410 ZNF430 ZNF507 ZNF530 ZNF547 ZNF557 ZNF565 ZNF566 ZNF569 ZNF574 ZNF584 ZNF618 ZNF687 ZNF692 ZNF707 ZNF74 ZNHIT2 ZRSR2 ZSCAN22 ZYG11A

Column: 44318_2025_409_MOESM3_ESM.xlsx-regulonTargets-CTCFL
Genes (22): ADORA2B ALOX5 ATP10B ATP1A4 C1QL1 CCDC30 CTCFL CYP2J2 ENPP5 IGFBP3 MAMSTR MUC6 NEFL NKX2-1 PABIR1 RIMKLA SCN11A SLC39A2 SLC7A10 STK32A TMEM38A TMEM91

Column: 44318_2025_409_MOESM3_ESM.xlsx-regulonTargets-CUX1
Genes (14): ALPK1 CTRC CUX1 DENND4A EGFL6 GPER1 GPR101 HOXD11 LOXL4 PIEZO2 RAB7B RASD2 VWA2 ZNF112

Column: 44318_2025_409_MOESM3_ESM.xlsx-regulonTargets-DDIT3
Genes (154): ACKR3 ADAMTS15 ADH7 ADM AGTR2 AKNA AKR1B10 ANKRD33 AOC1 ARG2 ATCAY ATF3 ATF5 BBC3 BEST3 BHLHE41 BPIFA1 C1QL2 CALCA CARD19 CASS4 CCNA1 CD274 CDKN1A CEBPB CH25H CHAC1 CHRNA9 CIITA CLDN4 CNGA3 CPEB2 CTH CXCL1 CYP4X1 DDIT3 DDIT4 DDX60 DLG2 DLX2 DNAI3 DUSP1 EDA2R EMX2 ERN1 FCGR2A FGF20 FGF5 FHIP1A FICD FJX1 FRAT2 GABRA6 GADD45B GDF15 GLRA1 GPNMB GPR3 H3-5 HES4 HMOX1 HRK ICAM1 IER5L IFIT2 IFIT3 IL11 IL20RB IL23A INA INHBA INHBE INPP5J ISG15 ISG20 ITGAX JUN KCNA4 KIF1A KLF6 KLHL32 LAMP3 LMCD1 LRRC23 LTBP2 LURAP1L MAFF MAPK8IP1 MEF2B MTNR1B MUC6 MYBPH NFIX NMRK2 NOVA1 NPPC NPTX2 NR1D1 NRARP NUPR1 OSBP2 OXGR1 PCDH8 PDGFD PDLIM3 PLA1A PLAU PLD5 PPP1R15A PRKAB2 PRR7 PRSS1 PRSS22 PSD2 RASSF6 RCAN1 RCVRN RGCC SCG2 SCGB1A1 SERPINE1 SERTAD1 SESN2 SLC1A4 SLC24A4 SLC7A11 SNED1 SNTB1 SOX2 SOX3 SOX8 STC2 STMN4 TAC1 TAC4 TFAP2C TFCP2L1 THBS2 TMEM26 TMIGD3 TNFRSF10B TNFRSF12A TRIB3 TRNP1 TRPV6 TTC39A UNC93A UPK3A VGF ZC3H11D ZFP36 ZNF165 ZNF469 ZNF750

Column: 44318_2025_409_MOESM3_ESM.xlsx-regulonTargets-DLX3
Genes (9): FJX1 LRRC4C MTCL1 PCDH8 PITX3 RHBDL3 SHOX2 SLC4A10 STMN2

Column: 44318_2025_409_MOESM3_ESM.xlsx-regulonTargets-DLX5
Genes (42): ADGRG1 BNIPL CA5B CHST3 CPXM2 CTCFL DLX3 DLX5 DLX6 ELMOD1 EN1 FFAR4 FOXI3 GPER1 HTR1D HTRA3 IRS4 ITGA2 KCNK12 KLHDC7A KLK13 KRT7 LINGO1 MED12L MUC1 NDST3 NECTIN4 NTNG1 PDE11A PRRX1 SKAP2 SLC1A6 SLCO4A1 ST8SIA6 TCF24 TFAP2A TFAP2C TRIML2 TRPM3 UPK2 VSTM2A WNT6

Column: 44318_2025_409_MOESM3_ESM.xlsx-regulonTargets-DMBX1
Genes (81): ABCA4 ADAM28 ADAMTS20 AIPL1 ALX1 AMOT ARHGAP40 ASTN2 BANF2 BEND6 C10orf95 CA10 CACNA2D3 CACNA2D4 CAPN13 CAPSL CCSER1 CD226 CD3G CREB3L1 DMBX1 DPP6 EDNRB EYA1 FABP7 FGF16 FOLR1 FOXI2 FRMPD1 FZD5 GALNT14 GAS1 GNB3 GPR160 GRAMD1B IGSF11 IGSF21 IGSF9 IKZF2 IQCJ KCNA4 LGI1 MAF MEOX2 NCKAP1L NR2E3 NRXN1 NTNG2 OLFML2A OLFML2B OTOGL OTX1 OTX2 PAX1 PDE6H PDE8B PDGFD PKDCC PLPPR5 PPP2R2B PTPN13 SDK1 SEC14L2 SERPINI1 SHISA2 SLAIN1 SLC13A4 SLC27A2 SLC4A10 SMPDL3A SOX15 SOX21 ST6GAL2 STOM TLL1 TMEM178A TMPRSS13 TRHDE UNC5D VGLL2 ZFP36L2

Column: 44318_2025_409_MOESM3_ESM.xlsx-regulonTargets-DRGX
Genes (13): ADGRB1 APOL3 BEND4 CDR2L DRAXIN DRGX NPTX2 RAB30 RBFOX3 TMEM132D VWA2 ZNF317 ZNF501

Column: 44318_2025_409_MOESM3_ESM.xlsx-regulonTargets-E2F1
Genes (618): ABCB4 ABHD11 ABHD3 ABLIM3 ACD ACSBG1 ACYP1 ADGRG5 ADGRL1 AEN ALKBH2 ALOX12 ANKRD49 ANKRD9 APEX2 APOLD1 ARGLU1 ARHGEF10 ARHGEF26 ARHGEF40 ARK2C ARL6IP6 ART5 ASAP2 ASB13 ASF1B ATAD2 ATAD5 ATL3 ATP6V0A2 ATR AUNIP AXDND1 B3GAT1 BARD1 BAZ1A BAZ1B BCL2L11 BCL7A BDH1 BDKRB1 BEND3 BICDL1 BID BIRC7 BLM BMAL2 BRCA1 BRCA2 BRI3BP BRINP1 BRIP1 BTG3 BUD13 C1QL2 C1orf216 C1orf35 C2CD3 C3orf70 C4orf46 C9orf40 C9orf72 CABP1 CAD CALML4 CAMK4 CARHSP1 CARMIL2 CASP2 CASP8AP2 CBFB CBX2 CCDC138 CCDC14 CCDC150 CCHCR1 CCNE1 CCNE2 CCP110 CD164L2 CD4 CD80 CDC25A CDC45 CDC6 CDC7 CDCA4 CDCA5 CDCA7 CDK2 CDT1 CENPH CENPK CENPM CENPN CENPO CENPP CENPQ CENPU CENPV CEP15 CEP152 CEP295 CEP78 CEP85 CHAF1A CHAF1B CHAMP1 CHDH CHEK1 CHEK2 CHRNA5 CHST6 CISD2 CLCC1 CLDN11 CLK2 CLSPN CNOT9 CNTLN CPAP CPLX2 CRYBA4 CSTF2T CSTF3 CTDSPL CTDSPL2 CTNNAL1 CTPS1 CXCR2 CXCR5 CYP46A1 DAXX DBR1 DCK DCLRE1A DCLRE1B DCTPP1 DCUN1D4 DDIAS DDX55 DEK DERA DGCR8 DHFR DIAPH3 DIS3 DIS3L DMC1 DNA2 DNAAF11 DNAJC9 DNMT1 DOK1 DONSON DPYSL4 DSCC1 DSN1 DTL DUSP2 DUT DYDC2 DYNC2I2 E2F1 E2F2 E2F3 E2F6 E2F7 E2F8 EED EGR2 ELL3 ENKD1 ERI1 ERLIN1 EXO1 EXO5 EXOSC2 EXOSC9 EZH2 F13A1 FAM111B FAM120C FAM161A FAM221A FAM222A FANCA FANCB FANCC FANCE FANCG FANCI FANCL FANCM FBF1 FBXL20 FBXO41 FBXO5 FCRL6 FEN1 FGF2 FHAD1 FIGNL1 FIRRM FKBP5 FLAD1 FN3KRP FOXL2 FOXRED2 FUT9 GAREM2 GGCT GINS1 GINS2 GINS3 GINS4 GJC1 GLB1L3 GLRX2 GMNN GMPS GNB5 GPANK1 GPD2 GPHN GPR63 GPRIN1 GREM1 GXYLT1 H1-2 H1-3 H1-4 H1-5 H2AC15 H2AC8 H2BC15 H2BC9 H3-4 H3C6 H3C8 H4C11 H4C16 H4C3 H4C9 HACD3 HAT1 HAUS1 HAUS2 HAUS3 HAUS5 HAUS6 HCN3 HDC HELLS HILPDA HIRIP3 HIVEP3 HLTF HMGXB4 HNRNPF HOGA1 HPDL HPF1 HPRT1 HROB HYAL3 ICMT IFNAR2 IFT25 IGFLR1 IKZF1 IMPA2 ING2 INIP INPP5F INTS7 IQCB1 IQCC IRX4 ITPRIPL1 JPH1 KANK2 KCNJ14 KCNK3 KCTD8 KDM2B KHK KIF5C KLF11 KLHL22 KLHL23 KLHL42 KMT5C KNOP1 KNTC1 KRT17 KY L2HGDH LAGE3 LIG1 LIMK2 LIN52 LIN54 LIN9 LMNB1 LRFN2 LRP3 LRR1 LRRC45 LRRC58 LSM11 MACIR MAD2L1 MAGEE1 MAP7D2 MAPK4 MARVELD1 MAST3 MASTL MCM10 MCM2 MCM3 MCM4 MCM5 MCM6 MCM7 MCM8 MCM9 MCMBP MELK MESP2 METTL21A MFAP1 MFHAS1 MGME1 MIS12 MIS18A MIS18BP1 MMS22L MND1 MOG MPP3 MSH2 MSH6 MTAP MTCL3 MTFP1 MTHFD1 MTHFD2 MYBL2 MYCN MYO19 NAA16 NAB1 NANP NASP NCAPD3 NCAPG2 NCAPH2 NEMP1 NETO2 NFATC2IP NHLRC3 NIF3L1 NMRAL1 NOP56 NPAT NR2C2AP NSMCE4A NT5DC3 NT5M NTAQ1 NUDT8 NUP107 NUP153 NUP58 NUP62 NUP85 NWD2 NXPH2 NXT1 OIT3 OR2B6 ORC1 ORC3 ORC6 OSBPL1A PAICS PAPPA PAQR4 PARD6G PARP2 PASK PAXIP1 PCDHB7 PCGF6 PCNA PCP4 PDXP PDZD4 PDZRN4 PHIP PHKA1 PIGX PIM1 PKMYT1 PLAUR PMS1 POFUT3 POLA1 POLA2 POLD1 POLD3 POLE POLE2 POLE3 POLQ POLR1E POLR3K PPAT PPM1D PPP1R3E PPRC1 PRDM9 PRIM1 PRIM2 PRIMPOL PRPS2 PSIP1 PSMC3IP PTGER4 PTTG1 PXMP2 RAB27A RAB39A RAD1 RAD18 RAD21L1 RAD51 RAD51C RAD54B RAD54L RAD9A RB1 RBBP7 RBBP8 RBM15 RECQL RECQL4 RELT RET RFC1 RFC3 RFC4 RFC5 RFWD3 RFXAP RIBC2 RIF1 RMI1 RMI2 RNF138 RNF157 RNF168 ROBO4 RPA1 RPA2 RPA3 RRM1 RRM2 RTN4RL1 RUNDC3B SAC3D1 SALL3 SAMD1 SATB2 SCLY SCML1 SDC1 SENP1 SERINC2 SFI1 SFMBT1 SFMBT2 SFXN1 SFXN2 SHCBP1 SHROOM1 SIAH2 SIK2 SIMC1 SIX2 SKA1 SKA3 SLBP SLC1A5 SLC20A1 SLC25A10 SLC25A40 SLC43A3 SLC4A7 SLC7A1 SLF1 SLF2 SMC1A SMC2 SMC3 SMC4 SMC5 SMCHD1 SMOC2 SMPD3 SMYD4 SNAP25 SNTB2 SPATA16 SPATA33 SPIRE2 SPMIP6 SRSF12 SRSF2 SRSF7 ST8SIA2 STOX2 STX11 SULT1A2 SULT4A1 SUV39H2 SUZ12 SYCE2 SYNM SYT6 TACC1 TCF19 TERB1 TEX30 TFAM TFAP4 TFDP1 THAP7 TIFA TIMELESS TIMM8A TIPIN TK1 TMEM121 TMEM171 TMEM179 TMEM209 TMEM237 TMEM243 TMEM63C TMEM97 TNFRSF11B TOE1 TONSL TOP3A TOPBP1 TP73 TRAF1 TRIM37 TRIP13 TTI1 TUBGCP3 TUBGCP5 TUNAR TYMS UBE2T UBR7 UCK1 UHRF1 UHRF2 UNC13A UNG USP1 USP31 USP37 USP49 USP50 UVSSA VASH2 VRK1 WDHD1 WDR62 WDR76 WDR90 WEE1 WRN XKR5 XRCC2 XRCC3 YEATS4 ZDHHC6 ZFP42 ZGRF1 ZMYND19 ZNF107 ZNF141 ZNF142 ZNF215 ZNF239 ZNF280B ZNF324 ZNF367 ZNF43 ZNF519 ZNF530 ZNF620 ZNF672 ZNF695 ZNF700 ZNF718 ZNF730 ZNF738 ZNF85 ZNF850 ZWILCH ZWINT

Column: 44318_2025_409_MOESM3_ESM.xlsx-regulonTargets-E2F2
Genes (82): ADRB2 AQP4 ASAH2 ATAD2 BARD1 BICDL1 BRCA1 CASP8AP2 CCNE2 CCSER1 CDC50B CDH17 CFAP91 CHAF1B CNTN6 COL9A1 CPLX2 CPNE7 DCSTAMP DDAH1 DHFR DRP2 DSCC1 E2F1 E2F2 E2F7 EXO1 F8 FAM111A FAM111B FAM135B FAM53A FSTL4 GALNT14 GINS2 HOXA7 INA IRS4 IRX1 IRX4 KLHL1 LRRD1 MAP7D2 MARCHF9 MARVELD3 MCM2 MCM5 MYCBPAP NDST2 NUP210 NUP62CL PITX3 PKMYT1 PLEKHH2 POLQ PRR16 RAB9B RAD51 RAD51AP1 RAD54B RMI2 SBSN SCUBE1 SEC16B SEZ6L SHROOM1 SLC4A10 SLC6A4 SMIM10L2B SPRR2E STX1B SUSD4 SVIP SYNGR4 SYNPO TMEM198 TNMD TP73 UHRF1 VIT XRCC2 ZNF718

Column: 44318_2025_409_MOESM3_ESM.xlsx-regulonTargets-E2F3
Genes (93): A4GALT ADAMTSL2 AMPD3 ARSG ATAD2 ATCAY ATP10A AUNIP BCL6 BDKRB2 C3orf80 CACNA1D CASP8AP2 CBX8 CCNE2 CD47 CDH20 CPA4 CREBRF CREBZF DAAM2 DNAJC6 DTL E2F1 E2F3 E2F8 EFCC1 ERN1 EXO1 FAM111B FANCE FICD FJX1 FZD5 GRB7 HMCN1 HMGCLL1 HSPA6 ICAM5 IGF1 IL1RAPL1 KANK1 KCNH1 KCNJ15 KCNK2 KCTD19 KIAA0408 KLK6 LHFPL3 LIPM LRRC9 LRRN2 MFAP3L MMP28 MPPED2 MRAS NDNF NEUROG1 NMNAT1 NOVA1 NPTX1 NTRK3 OR13C4 PAPLN PAX2 PIPOX PLAUR POU3F4 PPL PRDM8 QPCT RAD51 RASA4B RBBP8 SCML1 SEMA3B SH2D3A SIRAL2 SLC13A3 SLC16A12 SLCO5A1 SMTNL1 TIGD2 TRNP1 UHRF1 VCAN WDR76 WNT1 XKR7 ZFP92 ZNF367 ZNF618 ZNF683

Column: 44318_2025_409_MOESM3_ESM.xlsx-regulonTargets-E2F4
Genes (1015): AADAT AAR2 AATF ABCC4 ABCF2 ABL2 ACBD3 ACTR3B ACVR2A ADAM15 ADCY9 ADIPOR2 ADO ADSL ADTRP AGFG1 AHSA1 AKAP8 AKIRIN1 ALAS1 ALKBH3 ALKBH8 ALYREF AMER1 AMMECR1L ANAPC1 ANAPC13 ANKRD11 ANKRD17 ANKRD28 ANP32A AP3S2 AP5M1 APEX2 APIP APTX AREL1 ARFGAP1 ARFIP1 ARFIP2 ARHGAP31 ARHGAP8 ARHGEF5 ARHGEF6 ARID1A ARK2N ARL4A ARPC1B ARPC4 ARPC5L ARPP19 ARRB2 ASB1 ASB6 ASIC2 ATCAY ATF1 ATF4 ATG101 ATG16L1 ATG4B ATG5 ATL3 ATP11C ATP6V0E1 ATP6V1D ATP8B2 ATXN7L2 ATXN7L3 AURKAIP1 AZIN1 B4GALT3 B4GALT5 BABAM1 BAIAP2 BAK1 BCL10 BCL11A BECN1 BET1L BIN3 BLMH BLOC1S4 BLOC1S6 BMP2 BMP2K BNIP2 BOD1L1 BRD2 BRD9 BUB3 C18orf21 C1QBP C1orf122 C1orf174 C1orf52 C2CD2L C2orf76 C3orf18 C6orf132 C9orf78 CAAP1 CAP1 CAPRIN2 CARD9 CARNMT1 CASP8 CBLL1 CCAR2 CCDC12 CCDC124 CCDC157 CCDC51 CCDC77 CCDC85B CCNA2 CCND1 CD2BP2 CD69 CDC26 CDC37 CDK11A CDK11B CDK8 CDK9 CDKN1A CDKN2AIP CDV3 CELF1 CENPT CHAMP1 CHCHD10 CHCHD4 CHCHD5 CHD1 CHERP CHID1 CHORDC1 CHST12 CHUK CIAO1 CIPC CLASRP CLDN12 CLK2 CLN6 CLNS1A CMC1 CNOT1 CNOT10 CNOT2 CNST COA6 COG2 COMMD10 COMMD5 COQ4 COX10 COX6B1 COX7A2L CPOX CRACR2A CSGALNACT2 CSNK1G3 CSNK2A1 CSNK2B CSTF1 CTCF CTDNEP1 CTDP1 CTDSPL2 CTSC CWC15 CWC25 CXXC1 CYB561D2 DAP DAZAP1 DBF4 DCAF17 DCAF4 DCBLD1 DCTN5 DCUN1D5 DDA1 DDI2 DDIAS DDX1 DDX18 DDX21 DDX23 DDX3X DDX49 DDX55 DDX56 DENND4B DESI2 DEXI DFFA DGKZ DGUOK DHPS DHX15 DHX16 DHX30 DHX33 DHX34 DHX35 DHX38 DIDO1 DIS3 DLGAP1 DLST DMTF1 DNAJA1 DNAJA2 DNAJA3 DNAJB1 DNAJC14 DNAJC2 DNAJC24 DNMT1 DNTTIP1 DNTTIP2 DOCK2 DOHH DOLK DPAGT1 DPH2 DPH3 DPM2 DR1 DRC10 DRC7 DUSP7 E2F3 E2F4 E4F1 EARS2 EDC3 EEF1B2 EEF1E1 EHD4 EIF2B1 EIF2S3 EIF3D EIF3G EIF3I EIF3J EIF3M EIF4E EIF5 EIF5B EIF6 ELAC2 ELAVL1 ELK4 ELOF1 ELOVL6 ELP5 EMC4 EMC8 EMG1 ENPP1 EP400 ERCC3 ERGIC2 ERH ERICH1 ESCO1 ESRRA ESRRB ETF1 ETV4 EXOSC3 EXOSC4 EXTL2 EYA3 FAF2 FAM120A FAM20B FAM219A FAM43B FAM53B FAM91A1 FAR2 FASTKD4 FASTKD5 FBRSL1 FBXL12 FBXL18 FBXO31 FBXO33 FBXO38 FBXW2 FBXW7 FEM1A FGF13 FGF9 FIS1 FPGS FTSJ3 FUBP3 FYRD1 FZD10 GABPA GABPB1 GAR1 GART GATAD1 GATAD2A GCN1 GDI2 GEMIN5 GFM2 GIT1 GJA1 GLRX5 GNAO1 GNB1L GNB4 GNL2 GNL3L GNPNAT1 GNPTAB GOLGA3 GOLGA5 GOLPH3 GPANK1 GPATCH4 GPR4 GPR65 GPS1 GPS2 GRAMD1A GRK2 GRPEL2 GRWD1 GSTT2B GTF2A1 GTF2E2 GTF2H1 GTF2H3 GTF3C2 GTF3C5 GTF3C6 GTPBP4 GUCD1 H3-3B HAUS6 HCCS HDDC2 HIVEP3 HK2 HMGA1 HMGB3 HMGXB3 HNRNPF HNRNPLL HNRNPR HSF1 HSPA9 HUS1 IBA57 IER5 IFI30 IFRD2 IGSF8 ILF3 ILKAP IMP3 INO80 IPPK IQSEC1 IRF3 ISCA1 ISG20L2 ISOC2 ITPA ITPRIP IWS1 JAM3 JMJD6 JMJD8 JPH1 JRK JTB KANSL2 KAT2A KAZN KBTBD2 KCNIP3 KCNN3 KCTD5 KCTD6 KIAA0408 KIF21B KIF5B KIF7 KIF9 KIFC3 KLF16 KLHL15 KMT2D KMT5A KPNA3 KPNA4 KPNA6 KRR1 KRTAP17-1 KTI12 LAD1 LARP4B LARS1 LCLAT1 LCMT1 LDB2 LDLRAD4 LEMD3 LETM1 LIAS LIMD1 LIPT1 LMNB2 LNP1 LONP1 LONP2 LRR1 LSG1 LSM3 LTV1 LUC7L M6PR MAD2L1BP MAGEA4 MAGOH MAK16 MANBAL MAP2K3 MAP3K7 MAP9 MAPK1IP1L MAPKAPK3 MARK4 MAT2B MCAM MCF2 MCFD2 MCM3 MDFI MECR MED10 MED15 MED26 MED27 METTL18 METTL25B METTL2A MFN1 MFN2 MICALL1 MIEF1 MLYCD MNAT1 MOCS3 MON1B MORC2 MORF4L1 MPHOSPH10 MRRF MSH3 MSL2 MTA2 MTF1 MTFMT MTG1 MTMR12 MTPAP MUL1 MYC MYCBP MYO19 NAA15 NAA25 NALF2 NAP1L4 NAPB NCAPD3 NCEH1 NCK2 NCOA5 NDC1 NDOR1 NDUFAF6 NDUFAF7 NDUFB10 NDUFS3 NECAP1 NECAP2 NEK6 NFKB1 NFKBIB NFS1 NFX1 NGDN NIF3L1 NIP7 NME1 NME6 NOAZFP NOB1 NOC2L NOC3L NOL10 NOL11 NOL8 NOL9 NOLC1 NOM1 NOP10 NOP2 NOP58 NPTX2 NR1D1 NR1H2 NR2F6 NSD1 NSUN2 NSUN5 NT5C3A NTMT1 NUDC NUDCD3 NUDT21 NUP107 NUP155 NUP35 NUP50 NUP62 NUP93 NUS1 ODF2 OGDHL OGFOD1 ORAI1 ORC2 ORMDL1 OSER1 OTUB1 OTULIN OVOL1 OXNAD1 PABIR2 PABPC4 PAFAH1B2 PAK1IP1 PAPSS2 PARG PARL PARN PAWR PCF11 PCGF1 PCGF2 PCNX1 PCSK7 PDCD11 PDCL PDHX PDRG1 PDXK PEA15 PEX14 PFDN6 PGAP2 PGM2 PGM2L1 PGP PHAX PHB1 PIK3C2A PIM3 PINX1 PISD PLCB3 PLXNA1 PMPCA PNN POLDIP2 POLDIP3 POLR1A POLR1F POLR1G POLR2H POLR3C POLR3E POM121 POM121C POP4 POP5 PPAN PPID PPIG PPIL1 PPIP5K2 PPP1R12C PPP1R15B PPP1R35 PPP2CA PPP2R2A PPP2R2D PPP6R1 PPP6R3 PPRC1 PPTC7 PRDM10 PROSER1 PRP4K PRPF19 PRPF3 PRPF38B PRPF4 PRPF6 PRRC2C PRSS27 PSMA3 PSMB3 PSMB7 PSMC5 PSMD11 PSMD12 PSMD13 PSMD14 PSMD6 PSMD7 PSMF1 PSMG3 PTBP1 PTDSS2 PTGES2 PTPN1 PTPN11 PTPN2 PTPN23 PTPRM PTPRU PTRH2 PUM2 PUS3 PUS7 PYROXD1 RAB10 RAB11FIP2 RAB20 RAB39A RAB8A RABEPK RABGGTB RABL3 RAD23A RAE1 RALA RAP1A RAP1GAP RASA2 RASSF2 RAVER1 RBM12 RBM15 RBM17 RBM28 RBM39 RBM6 RBMX2 RCC1 RCC2 RCHY1 RCL1 RCOR1 RDH14 RELL1 RELT REXO1 REXO4 RFC2 RFK RHOG RHOT2 RIN3 RIOK1 RIPK4 RMDN3 RMND1 RNASEH1 RNF138 RNF145 RNF167 RNF19B RNF220 RNF25 RNF31 RNF40 RNF41 RNF6 RNMT ROBO1 RPAP1 RPAP3 RPE RPF1 RPF2 RPP14 RPP30 RPP40 RPRD1A RPTOR RRP12 RRP15 RRP1B RRS1 RSL1D1 RTEL1 RUBCN RUNX1 SACS SAFB SAMD8 SAMM50 SART3 SBDS SBNO2 SCARB1 SCNM1 SCO1 SDAD1 SEC23B SECISBP2 SENP1 SERBP1 SERINC5 SETD1B SF1 SF3A1 SF3A3 SF3B2 SFN SFRP2 SFSWAP SFXN1 SGK1 SH2B3 SHC1 SHQ1 SIRAL1 SIRT6 SIX2 SLC16A11 SLC20A1 SLC23A2 SLC25A1 SLC25A11 SLC25A17 SLC25A39 SLC25A44 SLC25A51 SLC29A2 SLC33A1 SLC35A2 SLC35E1 SLC35F3 SLC38A5 SLC39A10 SLC39A14 SLC41A1 SLC52A2 SLC5A6 SLC61A1 SLC6A15 SLC6A9 SLC7A1 SLMAP SLTM SLX4 SLX9 SMARCD2 SMC2 SMG5 SMG7 SMIM15 SMPD2 SMS SNIP1 SNRNP27 SNRPB2 SNRPD1 SNRPN SNU13 SNW1 SNX11 SNX18 SOD2 SON SPATA2 SPDL1 SPRED2 SPTSSB SPTY2D1 SRCAP SRGAP3 SRP19 SRPK2 SRPRA SRRM1 SRRM2 SRSF2 SRSF3 STAB1 STAMBP STARD7 STEAP1B STEAP3 STEEP1 STK11IP STX1A STXBP1 STYK1 SUB1 SUPT16H SUPT4H1 SUPT5H SUPT6H SYNGR4 TAF11 TAF1A TAF1C TAF2 TAF4 TARS2 TATDN1 TATDN2 TBC1D14 TBC1D16 TBK1 TBP TBX6 TERF2 TFAM TFB2M TFCP2 TFIP11 TGDS TGFBRAP1 TGS1 THAP1 THAP11 THOC5 THRAP3 THUMPD3 THY1 TIGAR TIMM10 TLX3 TMC6 TMEM109 TMEM11 TMEM131 TMEM198 TMEM201 TMEM204 TMEM208 TMEM216 TMEM230 TMEM248 TMEM33 TMEM39A TMEM69 TNPO3 TNRC6A TOE1 TOMM20 TOMM40 TOMM5 TOP3B TOPBP1 TP53RK TPCN1 TPD52L2 TPRKB TRABD TRAPPC10 TRDMT1 TRIM11 TRIM27 TRIM28 TRIM39 TRMT1 TRMT6 TRMT61A TRUB2 TSEN2 TSKU TSLIG2 TSNAX TSR1 TSSC4 TTC1 TTC4 TTF1 TUBGCP2 TUFM TUSC2 TWF1 TWIST2 TXLNA TXLNG TXN2 TXNL1 U2SURP UBA2 UBA5 UBAC1 UBAP2L UBE2D1 UBE2G2 UBE2L3 UBE2M UBE2Q1 UBN1 UBOX5 UBXN8 UGCG UHMK1 UIMC1 UPF1 UQCC4 UQCC6 UQCR11 UQCRFS1 UQCRQ USF3 USP31 USP36 USP39 USP7 USP8 UTP11 UTP14A UTP18 UTP20 UTP23 UTP4 UTP6 VAV2 VPS72 VRK2 VTA1 WASF3 WBP11 WDCP WDR1 WDR3 WDR35 WDR46 WDR74 WDR77 WDR81 WDR82 WDR89 WFS1 WNT5A WRAP53 WRNIP1 XCL1 XPO1 XPO6 XPOT XRCC5 XRN2 YIPF6 YRDC ZBTB11 ZBTB2 ZBTB24 ZBTB44 ZBTB7A ZC3H13 ZC3H14 ZCCHC2 ZCCHC9 ZDHHC6 ZDHHC7 ZFP82 ZFR ZGPAT ZNF134 ZNF142 ZNF146 ZNF202 ZNF207 ZNF256 ZNF267 ZNF280C ZNF286A ZNF384 ZNF496 ZNF530 ZNF544 ZNF549 ZNF574 ZNF7 ZNF778 ZNF8 ZNHIT2 ZNHIT6 ZPR1

Column: 44318_2025_409_MOESM3_ESM.xlsx-regulonTargets-E2F6
Genes (17): ALOX15B ASB15 CD300A CHI3L1 E2F6 FTCDNL1 H2BC1 LYZL4 MGAT4C NCAN OXCT1 SLC30A8 SPATA22 TAT TBC1D10A TMEM221 XCL2
